Paper: PMC7598132
Gene lists read by software from the paper's tables and supplementary files (Rummagene). Names were converted to human gene symbols, whatever the organism studied; row order is not kept.

Column: mmc2.xlsx-D0_3h-Symbol
Caption: Supplementary_Table_DEG
Genes (202): RBP4, CCR2, CTDSPL, RTN4IP1, CACYBP, GTF2E1, ATP9A, HSPA4, RPL30, RNF139, TGM3, EEF1B2, CX3CR1, SIVA1, YIPF4, JAKMIP1, TMEM100, CCNG1, BAMBI, DNAJA4, ANKRD12, SPOUT1, RNF149, CDCA7L, MNAT1, CSTF2, GCOM1, LHX8, LPCAT3, SEC11A, COMP, HNRNPR, MCM10, CTSA, INTU, PLA2G15, VRK1, GYG1, TMEM260, TRIT1, CRPPA, CLIC2, KCNE3, GALC, TMEM74, DDOST, ABCA8, KPNA1, ASL, MLKL, POLR2H, SAR1B, DNAJC12, CMTM8, HSPA4L, RTCB, SLMAP, CRMP1, SDSL, PRPH2, HIF1A, AP5M1, ATP1B1, GABRR2, PECAM1, MYLK2, MAP1LC3A, LLPH, DOCK9, CCT8, STX11, ZNF346, RAB33B, ADK, TNFAIP3, FKBP4, IL1R2, DENND5A, PPP4R3B, UBQLN4, STOX2, ST3GAL3, MARK3, YY1, UTP3, DIRAS2, OPHN1, C1orf52, ATP1B3, TRPV4, TOGARAM2, MRPL38, CCNYL1, DNAJC1, PTDSS1, DIPK2B, SLC26A5, TMEM209, SAP130, MIPOL1, KCNE2, OR52R1, BTBD6, TWSG1, NECAP2, GTF3C1, RPL23, TMEM234, CHGB, CMTM4, CUL3, TKT, AEBP2, MTPAP, MORN4, ATP6V0C, RBM19, PALS1, SYT6, PDCL3, RALGPS1, A4GNT, RPAP1, AKAP7, SLC22A4, GRAMD1B, AMOT, PMPCB, TENT4B, UBE2D2, NDUFS8, HSPD1, MON2, CERK, ISCA2, S1PR1, CRAT, MVP, RNF13, RGS9BP, SLC12A7, RPL5, HSP90AA1, METTL8, PRDX6, RRH, CNMD, EAF1, PFN2, DOCK7, C6orf120, EPC2, LMCD1, TRUB2, TMEM53, ABCC8, ANGPTL1, BCL2A1, NME7, ASNSD1, LRRK2, ITPK1, METTL6, PMM1, NUDT14, IFT80, MAP3K21, TOLLIP, MAPK1IP1L, MED12L, SCAMP4, STAG2, CCT5, C6orf62, USP7, ATPAF2, PDS5A, MYCT1, PXYLP1, SLC60A2, TTC4, NFYB, TBC1D20, CASP9, TIMD4, PRPSAP1, UQCRFS1, CEL, CBX2, MED10, SOCS3, KLHL25, ASB7, SLC19A3, RRAS2, GYS2, MAGOH, CPPED1, LRCH2, CASP10, HS3ST3B1, MTM1

Column: mmc2.xlsx-D3-Symbol
Caption: Supplementary_Table_DEG
Genes (1476): PLCXD3, CPLX4, SLC13A5, TET2, TMX4, GFER, IFNGR2, MNX1, PLS3, LCMT2, SYNPR, GINM1, PARP4, HYOU1, NUBPL, TLR2, CNTN6, RGS18, TDRD3, HBZ, CTRL, ADAMTSL1, FBXL17, CCSER1, IGF2, ANGPTL7, AGTPBP1, KRAS, C15orf62, PGR, ASL, TRAK1, ATP11A, STRN, RP2, ITGB1, CEP95, TPH1, GALNT14, DNAJC18, HEYL, CYFIP1, GSN, PPP1R3D, PRSS56, IL20RA, MPPED2, ERAP1, PDIA5, STAT3, ZHX3, CDC14B, RNPEPL1, THSD1, SLC7A3, OTOF, PDIA4, KCNMA1, DOCK1, DNAJC6, CLSTN1, TRPC1, GABARAPL2, LIPA, CMTM3, SNX13, MEOX2, KANSL1, TYSND1, BRCA2, TLR4, VGLL2, NR4A2, EHD4, RASGRP1, GSPT1, MGAT4A, SACK1D, PAX2, STIM1, FAM76B, NPTX2, CCDC167, WSCD1, COL21A1, ADCY1, NADK, APTX, ASPM, BRINP2, CUL5, RAD50, GFI1B, ZNF644, MEAK7, CUL2, ABCG1, ZNF513, MACROH2A1, PDX1, E2F6, CTNNBIP1, C8B, ZC3H14, ENPP1, CNTN1, TMEM26, SLC28A2, CFAP77, AKAP17A, LIMS1, P3H2, DOCK2, F13A1, EMP1, KLHDC8B, PARS2, KCNB1, AP1B1, GAB1, SEC24B, TRANK1, CHADL, HPSE, SSR1, GDF5, FAAH, BCS1L, CIMIP1, SLC4A4, MAPK14, FSBP, HK1, NFIA, RSU1, SLC22A7, LAPTM5, TBC1D5, GNAQ, MILR1, GPR176, BOK, RB1CC1, PSD3, CYP4V2, NRP1, MICU2, SLCO4C1, MTMR7, AGMAT, UGP2, MAPKBP1, C2orf42, MSMO1, ARHGEF7, SKI, LRBA, PPP4R1, SAMD9L, PPM1E, FBXL15, TRMT11, GIMAP8, PTPMT1, ACKR4, RBM15B, GNG10, CBX8, USP34, DHRS11, SPCS3, PXK, NEUROD6, TRIM59, CD36, MEMO1, SOCS5, C4orf33, B3GAT1, PRDX6, EXOC5, KCNQ5, VDAC1, LARGE1, CCNG2, PTPRK, PPP3CA, PLCZ1, ATAD2, CCT5, MBNL3, PHLDA2, ETV6, INSYN1, ARPC3, BEND4, SCN4A, CROCC, TAP2, AGPAT4, NXN, LPAR6, FETUB, IGF1R, CHST4, RERGL, CCN1, SNX6, NT5C3A, MPO, GRIP1, TRAPPC6B, XPO5, MAPK6, TVP23B, ORC1, MAP1A, REEP5, STARD3NL, UBE2J1, ACTN1, ILDR1, XPO1, MEX3D, CHMP5, ARHGEF3, CMC4, CTTN, NT5C1A, CAPZA2, AGPS, FGF1, BICD2, TPM1, GDA, CD47, CKAP2, NDST3, ANKRD6, SYNDIG1L, CXADR, DOCK10, GCNT3, PCDH17, IL16, DENND1B, PPP2R2D, RASGRP3, TFAP2E, WBP1L, LRP11, SLC15A4, FBXO6, HBP1, EIF2AK1, SFT2D1, FEZ1, SLC35A4, CSGALNACT1, FAM204A, EPC1, VTI1A, H2BC17, RPA3, BICD1, ELFN2, VIT, GNB1, MYH7, NSD1, ERGIC1, SRRM4, CCR2, GABRA1, DTNB, WNT2B, CACUL1, HOXA9, KCNE4, MRAP2, CST7, UPP1, SURF4, SGCZ, SNX25, PTPRM, LLGL2, KLHL26, GPR65, BAG2, SIAH1, EFNB2, KCNE2, MOSPD2, MACROD2, ING4, MSH2, JAKMIP2, CNOT6, MYADML2, SULF2, BIRC2, GPR137B, GPR26, WDFY1, ZBTB7C, DPH1, PIP4K2A, ASPNAT, GFAP, IRF7, IAH1, MPPED1, PKM, TRIM8, EIF3A, TNFRSF1B, LHFPL5, PHF2, POLRMT, PARP9, COQ4, MINDY3, ELP6, NANP, TMX3, HECA, GPR34, B4GALT2, FAP, FDX1, ACOD1, CPEB1, AOAH, ACSM4, WWC3, SINHCAF, TEK, BCL2A1, NUP188, COMMD8, NMUR1, HSBP1, TANC2, PRKACB, MTPN, PSMA6, MAP3K15, ERBIN, CD81, ATP8B1, HIF1A, PIK3CG, EIF2AK2, SAV1, CSF2RA, PTTG1IP, ANGPT1, GRXCR2, XRCC6, HELZ2, POFUT3, ESD, RBPJ, PDZK1, ZGRF1, PPIL4, SEL1L3, UBLCP1, CSRNP1, SAMD11, CDHR2, TMED8, GSC, IL1RAP, CTSC, OPHN1, EIF3E, TBC1D4, WDR37, TSLIG1, UPK3BL1, ACOT9, ZDHHC20, SYTL3, TARP, GPR141, BPNT2, GPR119, TIAM1, CALCRL, TNC, DBNDD2, MPZL2, SKAP2, ZFP91, SAXO6, FZD1, MIMS2, DGKG, RPL21, CSTA, CAP2, TACC1, MANEAL, GRAMD2A, PPM1K, FLI1, TRAM1, KBTBD11, NIPSNAP1, SEPHS1, FOXJ2, WIF1, PAICS, GPR146, DHX58, CYBB, HOXB1, CFAP418, TNFRSF13B, UBXN11, ZCRB1, MAPK1IP1L, SLF2, PLXNA4, RANGAP1, EAF1, JMJD4, EPSTI1, PDCL, TMPRSS5, CACNG4, NUP160, SLC22A15, FAM151B, NEK7, LARP7, CASP1, MOG, ALG12, DHX33, LYG2, TICRR, TTN, NT5C1B, SPATA13, GSAP, PLXNC1, CHORDC1, PMM1, GCM2, MICAL2, EIF2B4, DNAI2, GP9, NAMPT, HOXD3, TIE1, PAM, CASD1, RAPH1, CYRIA, PDCD11, HNRNPLL, VAPB, BAK1, SLA, POR, ANO5, BBS5, OTULINL, NDUFB8, SASH1, HOMER2, RAB29, TFAP2A, MAP3K14, CASP10, ASTN1, NOL11, PDIA6, PIGM, SRGAP1, RTN4RL1, COLQ, EFR3A, NFE2L2, OCSTAMP, MTRES1, PPM1H, MED23, CREBRF, ACTR3, TRAFD1, ANKMY1, IFI35, IGSF5, HIPK1, SFI1, FRMD4B, TRMT10C, COL6A2, SUMO1, WNK2, FTO, RIMS3, COG6, PHF3, NMNAT2, LEO1, PTK7, SAMD10, CAMK4, MED7, GBP2, LPCAT1, BMP3, VAT1, BMP6, PTP4A1, PCDHGC3, TCF20, INF2, CYP2W1, FADD, PRC1, DISP3, HPCAL4, NUAK1, EPHA5, FRMD4A, LZTS3, PGK1, RILPL2, PROZ, H3C1, CKMT2, EIF3H, SETBP1, RAI14, CTNNA1, EPDR1, NHEJ1, GJB5, ATP5MC3, MTG1, NAXD, NPEPL1, DRP2, SAP30L, TNS3, ASAP2, FAR1, CLEC3B, LINGO3, KIAA0586, KLHL15, GGT5, ITGAV, BCL6, ZFAND6, BBOX1, MIEF2, CFAP92, KRT20, MRPS25, SURF2, SCAP, GMFB, ARHGAP15, IL10RB, PHETA1, NEK6, ITPR2, MYLK3, ADAD1, MYO1C, DDC, HMX3, NFKB1, ADAMTS8, PANX3, BCL11A, GPR18, ZNFX1, FAM124A, STING1, SELE, SLC35F3, SCARB2, STX17, SLC25A42, GLUL, DBI, TMEM9B, DNAJB13, ESRRG, SLC9A8, MDFI, UNC80, STRBP, COL9A1, GRIK3, HESX1, KBTBD8, IRF2, ANXA1, EAF2, CMTM6, NEGR1, LRRC75B, DMBT1, PRKAA2, AP5M1, SNX20, SYT9, OTUD4, NKTR, WNT6, CRYBA4, UNC5B, TMEM47, LMCD1, TULP1, NLRP3, BARD1, ASAH1, CC2D2A, PHRF1, NUDT14, ASPH, PDE6D, UBE2L3, TMEM50B, NBN, PKNOX2, PLCB1, YWHAQ, IRAG2, CPA6, IGSF6, GCSH, LDB2, TSPAN14, VASH2, ACER3, ANXA5, GUCD1, ZDHHC7, CCNJ, TCF25, STX7, GAS2L3, LYPLA2, WDR25, RMI2, SOCS6, TMEM116, CLDN22, HTR3A, SDF2L1, ACRBP, TM6SF1, RNF121, IMPACT, RNF8, ANO3, FARS2, LCORL, LRP3, LARP6, KLHL30, AKR1A1, KLC1, MTDH, TMED2, PTPN2, XPNPEP3, DRC11, PGAM1, LPGAT1, EEF1AKMT1, TEC, BRD1, MROH8, FYB1, LY86, NOS1AP, CEP70, TMEM168, TBC1D10A, ALKBH3, MLF2, CAMK1G, ENO1, ENDOV, EIF4E3, LRRC1, H1-1, PSTPIP2, DYNC1I1, SHROOM2, RETREG3, IL11RA, FMR1, ZC3HAV1, COL5A2, TRIL, CTSE, EPHB1, PLEK, GRID2, PSAP, F2R, TBXAS1, MAEA, GCH1, REM1, ESR2, APC, ADAMTS9, CCNDBP1, LRATD1, SEZ6L, BFAR, DAAM1, RBM43, F2, TSPAN4, AFF2, SEPTIN11, ZC2HC1B, AFAP1L1, ENTREP2, CHST15, PTPRC, CD200, CTSV, ADORA2A, HSPB2, SLC26A3, PIGS, RNF130, GPR85, COL20A1, CEP192, ATP9B, ITPRIP, GEM, BYSL, UBA3, FASTKD1, UBQLN4, KCNQ1, HNF4A, BTBD17, CCK, NEURL1, PAX7, MYOG, SERPINE2, GALNT9, ZFYVE21, PLA2G4A, GPER1, FAM107A, DUSP14, NAA60, TCERG1, CCT6A, GRM3, ADAMTS1, SERPINB2, RAB5A, SAMHD1, QNG1, KNL1, RNF213, COG5, ARHGAP19, CSTPP1, RFX3, LRRC4C, RNPS1, VSTM2L, DENND2B, DGKZ, SLC26A2, ZDHHC14, ABLIM3, AIF1L, DYNLT1, MRAS, RNF4, TMPRSS11E, SH3BGRL3, BRS3, RPSA, MFHAS1, KCTD7, BCR, TES, RNASET2, ARHGEF18, STX11, VAPA, FER, OXR1, SMARCD2, MSI2, CHAD, LRFN5, ALOX5AP, BAG5, ANXA7, SLC2A3, TFPI, SPI1, KCNF1, IL17RA, TKT, MX2, SMG8, FABP3, FBXO25, HOXB8, CAPN15, NUSAP1, SIM1, SNX17, POLDIP3, TXNDC16, MYO18B, EFHC2, USP25, SLC24A3, PRKCA, KCNC2, UNC45B, TSPAN32, PLEKHO2, CARD11, FNBP4, ALG2, CRLS1, VPS4B, TCF3, HSP90B1, SCARF1, IMMT, ANKRD50, TRPS1, TNFRSF1A, BICDL1, PIGA, TCIM, CALCOCO2, NIBAN1, PPP2R5E, TULP4, USP22, PDXK, MC4R, FGD3, DUSP10, NLRC3, DCXR, RAMP3, CASKIN2, AZIN1, CHRM3, PARVB, KCNC4, PRKD1, USP3, BCAP29, L3MBTL2, PIK3CB, KIF18B, INPP4B, PKP4, SNCAIP, HSPB1, RAPGEF6, KLHDC7A, AMY2A, SLC26A5, ZNF518A, RSAD2, FOXO1, ING2, PPP1R3G, PGRMC1, AVPR1B, HADH, FAM222B, TLR7, CCR7, NRIP3, TCEA2, TTC39C, ALX4, COL26A1, HLA-A, RPL4, TP53RK, XK, VLDLR, PDE9A, ABHD17A, MRPL39, TGM3, LRRFIP2, CTNNA2, MSANTD4, ZRANB1, LACTB2, DCUN1D5, DUOX1, ACKR2, EXOC6, KLHL6, COTL1, PARVG, HRH2, BLNK, INPP5A, ABL2, YWHAZ, PSMA2, RPRD1A, IRF6, RNF182, SLC36A4, FBXO30, MPC1, PTGFRN, IFIT5, LCP2, OR52R1, VAV3, ATP2C1, CCDC183, MMS19, ERMP1, VPS50, RGS5, ABRACL, P2RY13, TRIM13, NMI, LYZ, ANAPC2, LONRF2, SH3RF3, PROCR, RPS6KA2, CTNS, TMOD3, KLHL41, CMTM8, ZBTB14, PHF11, RXRA, ENC1, RNH1, RNF19A, SMNDC1, PCSK6, SRI, ACSL5, IFNL3, SEMA5B, ARMC9, RFFL, SERPINB10, GRTP1, TSSK6, GRAMD2B, IQGAP1, MMP15, MGAT5, TNFRSF6B, HERC2, AHSG, WDR24, DNAAF19, TMTC4, ALS2CL, RIPK1, GPR75, SIPA1L2, GLIPR1, EEIG1, MVB12B, FA2H, MCM5, SLC41A1, CKB, APOO, NRF1, PRTG, TRIM27, LEPROTL1, ADAMTSL2, HACD4, TNFSF13B, POU2F1, PRCC, CDC27, SWAP70, RASA3, GPR157, ARSB, MAN1A2, TBR1, INPP5B, PFDN4, PARP12, BORA, CTXN3, SNAP23, NCOA2, SLC7A6, LECT2, PKD2, PAK6, VEZF1, SLC26A6, ARR3, APAF1, GOLIM4, BBS2, WNT8A, FCHSD1, SH2B3, C19orf12, IFIH1, IKZF2, MOB4, LAMA1, RNF138, KIF3B, RLIM, HEXA, OLFML1, PARD6G, OGFR, HCFC2, GPR39, IL31RA, LDAH, RNASEL, HGD, DLG2, PCBP3, KLHL10, CENPH, ARPC5, SLAMF1, PCGF5, KCNMB4, MYLK, GPR35, KDM2B, GPR132, IFNAR2, BCO1, NECTIN3, ANXA2, DIP2C, TUT4, MOSPD1, SFXN5, FGF19, DDX59, HEPACAM, ADCY5, GPR37, P2RY8, PLEKHS1, OXTR, SLC37A1, UTRN, ZBTB34, FAS, RAB5C, PAPSS1, MYBPC1, KLF6, EPHB2, PIP4P2, AEN, APLNR, FBXW2, STOM, PRPF18, FHIT, GALNT2, GPD2, MAL, SSTR5, ZFX, PLAT, THAP5, RHOBTB2, TLR6, SLC6A19, JADE1, PYROXD2, KAZALD1, CP, GLB1L, AQP8, R3HDM4, UBE3C, KCNQ2, SREBF2, UBE2V2, FLNB, ACTR2, LSAMP, ALAD, MMP28, TBX22, KNTC1, TSPAN2, CDKL1, MEF2C, TFB2M, AFP, GPAM, LCP1, TNFAIP8, LPIN2, BMPR2, DTX3L, P3H1, FBXO15, COL5A1, CDC42SE2, GARNL3, HNF1B, RASGEF1A, RNASEH2B, HLCS, CLCN1, HS3ST4, MMP2, SDC2, CACFD1, ATP6V0E2, PLIN1, SRGAP3, DENND6B, STK24, SOCS7, DRC9, DENND1A, GREB1L, DAPP1, YWHAB, RIPK4, RHBDF2, SOX30, SERPINB12, ZNF711, PTX3, TBPL1, SLC25A6, CMTR1, OLIG3, DTNBP1, EMSY, LDHA, DLGAP3, SEC14L5, PARP1, KCNC1, PRKCQ, DACT2, ZDHHC4, MARCHF4, TDRKH, ARHGAP44, GALNT7, DBNDD1, ZC3H7A, MIDEAS, BATF3, CPZ, THBS1, CNST, GPR88, LTAP1, LTA4H, GNS, CHD5, PCYT1B, SLC6A13, TMPRSS4, CAMK1D, TRIM33, KLHDC8A, CHRND, PLA1A, MTTP, IRF8, RADIL, NEDD4, B4GALT3, DNAJA2, METRNL, JPH2, DRG1, MYBL2, KCNA6, CDK6, PLXNB2, CPM, SH3BP2, PARP8, ZP3, TMEM248, CMKLR1, C12orf57, NDUFA9, RETREG1, FNDC3A, ADAM22, OBI1, CHST10, FOSL2, VEGFD, LY75, MYOF, PTPN13, PON2, ABLIM1, MALT1, SMURF2, PLEKHA3, TANGO6, STXBP4, SLC35F5, IFT140, NDUFS8, SFXN1, TMEM68, IGF2BP1, KCTD17, PHF10, TAT, ASB2, NDUFAF6, STAB2, RHOQ, CYBRD1, NCKIPSD, SPINK5, KCNK12, GNAL, GABPB1, MPP7, NOG, FGL2, PACSIN2, KAT2B, KDM6A, FRY, TRIM25, MCTP1, DPY19L3, SLC41A2, TMEM243, PFKFB4, ABCB9, LHX5, MYT1, SRRD, CD200R1, ZBTB10, CAPZA1, COL25A1, LRRK2, ASAP1, CEP85L, RBMS3, NT5DC3, UBE3A, MGAT4B, DYNLT3, PTPRG, SEC31B, RAB17, ITGA6, AAK1, C1QTNF9B, IDI1, KCND3, EVI2A, CASZ1, TFEC, FOXI1, IGSF9B, TMEM214, WDR1, FBXO31, TAPBPL, PPP1CC, COLGALT2, WFIKKN2, MESD, CCM2, ZNF407, TSPAN1, SYNGR3, IGF2BP2, IRF1, NWD2, OSTC, SLC43A2, SLC6A20, UBAC2, CNOT6L, SPARC, DEAF1, GRM4, POGLUT3, GFRA2, PDIK1L, ARHGAP18, SACK1G, SUGT1, HTATSF1, SLC35E3, UPB1, KBTBD12, PNPLA1, SCYL2, FRMD5, FBXL4, CNOT1, BBS9, KCNH6, NCF4, TEKT2, TM4SF18, UPK3B, LYN, ABCC1, JMJD8, SMARCAD1, CRH, BOC, DRC10, RTTN, PHYKPL, PTAFR, CSGALNACT2, SGSM1, MEGF6, MAPRE2, ARHGDIB, XIAP, RRAS2, ALK, N4BP2, CCNY, RPL12, OGN, UBASH3B, KTI12, MITF, RAP1B, IFNGR1, UGT1A1, KLHL3, GCHFR, GRK4, CREM, EVL, SFXN4, SPSB4, SYK, CHRDL1, C10orf88, ALG9, TOR4A, DIPK1A, CEP83, CGN, ZNF706, PLCB4, LRPAP1, PLA2G1B, B3GNT5, SLC16A4, EP400, NT5DC1, AZI2, EPC2, ARSI, SOCS1, WDR81, CCT4, SLC2A10, NAP1L1, HAL, CAMK2D, GRIA2, SMOC1, SLC30A6, DMRT3, RHOA, CTTNBP2NL, WASHC4, SRR, ENG, TMEM167A, UPF2, TRPM3, CCND2, CRYL1, TEAD1, SOX9, TRIT1, C3AR1, TNR, IL13RA1, ACO1, NLRC5, CHN2, PARP14, ACER1, ALG13, TRUB1, CYB5R2, PM20D2, CLDN11, RGS3, NLGN3, USP42, PHLDA3, PCMTD1, RNF222, H2AX, PLCG2, GRAMD1B, PTPRJ, SLC38A2, NOS1, MTFR2, DAP, AKT1, GNG5, DGKH, CISD2, GLS, ENPP3, H4C9, BST1, IRS1, EXD2, SUCLA2, APPBP2, SLC35D3, OSTF1, METTL6, CCDC50, SLC6A6, NDE1, BBOF1, IKBIP, TMEM35A

Column: mmc2.xlsx-D6-Symbol
Caption: Supplementary_Table_DEG
Genes (2074): RASSF6, PRRC2B, GSN, C1QC, KANSL1L, IRF7, DTWD2, ITPR2, GLS, DRC7, VPS4A, GNG2, CAMK2D, SEC11C, DENND2A, BNIP1, NCAPD2, PITPNB, ILRUN, NIN, MYO1C, PHLDB2, HGS, DUS3L, KYAT3, ARAP2, CIB1, AGAP1, MARCHF6, NDUFS3, SEMA3D, USP25, DCAF4, PRKAR1A, CLDN25, TULP4, MYO1F, STARD3NL, ATP6V0E1, SBNO2, DIRAS2, TRAFD1, UGT8, IFNGR1, GALK1, TFAP2E, CDC42SE2, AKT1, TTC39C, BAG2, CH25H, PI4K2A, FBXO2, ANO5, PABPC4, CMIP, CBFA2T3, FAR1, RRM2, CBX4, ANXA5, CIMIP1, RBFOX2, GPS1, MED28, MTSS1, HTR1B, NFAM1, B3GALNT2, MRPS5, ZCCHC2, MED27, S100A11, CHD7, PML, TAPBPL, CCR4, DLGAP5, SESN3, FKBP7, H2AC20, IGSF6, GPR139, RNF207, TRAK1, CNOT6L, LAPTM5, SCNN1G, APMAP, EIPR1, FAP, SQOR, HARBI1, PLAT, HRH2, AFTPH, H4C9, BLM, FABP3, RPL27A, MRPL15, SLC35F3, RRP12, CDKL2, NDRG4, STX8, IQUB, IPO8, PADI3, SRR, VKORC1L1, DUSP4, RNF130, BLNK, RECK, SIRT5, CLXN, ANKRD49, SEC61A1, MCTP2, SEMA7A, RPL29, RAB35, EIF4E, VAV3, B3GAT2, ARSA, NEMP2, MCM8, TLR4, CUL4A, CLBA1, MSH6, TOM1, C17orf75, RGS2, TBCD, DKK2, ARHGEF12, POLR1C, MAPK10, MAN2A2, PPP6C, RHBDD1, PTDSS1, TBX3, TTC14, OTULINL, SEC24D, TGFBR1, KIF1A, PLSCR1, COMMD8, TOR4A, PRDM1, FARSB, CEMIP2, ARF6, TAAR1, DENND1B, BIRC5, LSS, IL17RA, GPSM2, GRB10, RPSA, CSTA, PRDX6, ARFRP1, CHAC2, UBXN4, TNFAIP8, GALNT1, UPK3B, HMGXB4, POFUT3, EMX1, KLHL11, PEX5, DHRS7B, MVK, ARL8A, DPM1, RPL18A, PTPRJ, ZWILCH, FAHD1, GHDC, STXBP5, PFN3, ARHGEF6, BATF3, MEGF11, PIK3R2, NT5C1B, PRTG, DPCD, HLA-A, MOSPD2, SYK, UBN1, PACSIN3, ENTPD8, HIF1AN, ACVR2B, MAPRE2, NFXL1, STX11, ARMH1, SNU13, PRKD1, ANGPT1, ALOX5AP, NAGA, AGMAT, TMEM164, TPM1, OMG, DNAJC9, PLK4, MPLKIP, NUP35, WDR24, TNFRSF18, MLLT10, ZDHHC9, AP3M2, RAC2, GEM, C21orf91, FANCM, ALDH18A1, SLC30A7, GPCPD1, TSPAN13, KLF6, IL20RA, ARHGAP11A, PARP14, ZBTB21, RAPGEF1, KATNIP, TRAPPC9, RMDN3, SMURF2, TARS1, NINJ1, YPEL2, PIN4, PDIK1L, THAP9, FGF2, ABRA, RHOBTB3, RIPOR2, SIAH2, ATXN7L1, BICD1, PAXBP1, SF3B4, RASSF3, MYLK2, CLN5, TOMM7, MOV10, SLF2, RASL12, GTF2E2, FSTL3, BSG, CSF2RA, CFI, PKP4, TNFRSF1A, RELL1, TMEM132D, TRPV6, RRP9, ADORA2A, PRDM11, SLC35A3, RFFL, NEURL1, RHOQ, LRP12, UGT2A3, GNL3, PLCL2, GTF2A1, MEOX1, GPATCH2L, SCD, COMMD9, EPS8, CTTN, CYFIP1, LY6E, IFIT5, POLB, SAP30BP, PM20D2, ZAP70, PHF11, GBP2, DUSP10, RASL10B, TASOR, CXADR, DAB2IP, NHERF2, CYRIA, TRPS1, CCP110, NFIL3, ESD, HLCS, WLS, RSPH3, RAB3C, STAT3, MAP3K1, RPS6KA1, TAPBP, DNASE2B, SLCO4C1, ATP5MG, TRPM7, INTS9, NDUFAF1, ABAT, DOCK11, C1QTNF12, ZNF518A, ROPN1L, IFI30, UBE3A, GNS, LY75, DAGLA, RAD51, GPR18, SERPINC1, ARHGAP19, TBC1D12, PSAP, HCCS, ADRA1B, KLF7, EXOSC8, PHOSPHO2, NDST3, USP18, RNF103, SNX10, RPA3, ERBIN, FAS, GRSF1, NXPE3, CYSLTR1, TSPAN14, TSPAN3, CALHM2, MAMDC4, CEBPA, USF3, RHOF, TLR6, PIP4K2B, IKBKB, TMEM14C, SH3BGRL, ZC4H2, MEIOC, ACO1, GTF2F2, MFSD6, SLC7A5, YTHDF1, LYSMD4, RCAN3, PTK2B, MAN1B1, PRELID3A, DLGAP4, TCF3, TARS3, EIF2A, GPR137B, SYNPO2, ELMO1, TMEM214, MLKL, ASPH, SMC2, IFIH1, PDE8A, DYNC2H1, MRC1, TMEM170A, UBE2O, INTS14, ANKRD40, TADA1, NQO2, H2BC17, ITGB1, UTP3, TRAP1, PLA2G15, LHX1, DHCR24, TRIM25, PAIP2, PIAS1, WWC1, DGKD, ADAM22, H3C15, NMI, DIP2C, IRF2, BBS4, ITPR3, ZDHHC14, FUT8, RAB1A, IGSF5, LIPA, LMLN, TRIP4, LPGAT1, MTHFD1L, COMMD10, DPH3, RNF144B, CUX1, NIPA2, VPS50, UQCR10, DAP, RPRD2, MED22, HBE1, SELE, MLF1, AKIRIN2, SLBP, EPC2, CALCOCO2, GNG5, MRPL18, EAF2, PRR5, HTR2A, SPSB1, PREPL, ADAP2, PARP8, TUT4, CRACR2A, PCGF5, TMEM209, ARFGEF3, SLC35B2, PSMG1, CEP350, CD74, CRIP1, SRSF1, PDPR, LRRTM1, GSTK1, SEMA6D, TBC1D1, YIPF5, KIF20A, MAPKBP1, POFUT2, TTC9, MGAT4A, MRPS34, SNRPF, STARD5, COPS7B, NKTR, AGA, SYN2, VCF1, ZFYVE26, PPP1R3B, CMSS1, POLR3E, MRPL37, SYNE1, EPSTI1, SPATA13, SGCB, LRRC34, DNPEP, SHLD2, RBBP4, SCARB2, CEP192, SPSB4, ALG8, FBXO34, NDUFA9, TRIM2, SLC26A9, YEATS4, ANXA6, NIPAL4, FYB1, CCSAP, ATP2A3, XPR1, PADI2, KIF25, TMEM39B, DPYSL2, MAL, SLC8A1, ZBTB43, SLC7A3, CASP8, SULT4A1, GMNN, ZNF770, RBPJ, APOOL, MYBL2, SEL1L3, KIF23, ADCY1, SLC26A2, SPNS2, PNO1, ZP3, RERGL, SERPINB12, ARHGAP24, CST7, TNFSF13B, SLC24A3, GEMIN5, UBA3, GSG1, BRWD3, FBXL20, EIF4A3, CARD9, EAF1, SH3BP2, RALGAPB, HIVEP3, TMEM11, MXD4, HAUS6, ZHX3, MAP3K3, NDUFS8, COQ6, MEAF6, FKBP5, FBXO39, MDFIC, VPS37B, TRMT2A, ATG14, MYOF, UQCRQ, IQSEC3, TPPP, LDHA, FEZ1, B3GNT2, MKRN1, PHC3, TEK, FLI1, MRC2, ERCC4, ZNF711, TMEM234, HMGXB3, ARHGEF3, HECW1, DTX3L, ARFGEF2, ANTXR2, FASTKD2, GCN1, PSMA3, IDUA, PRKCQ, TARP, HAUS2, MROH8, SLC35B4, TRAF3, SMIM15, CKAP2, KLF13, RAB11FIP2, NMT2, SPIRE1, CISH, PDZK1IP1, COL9A3, MT-CO2, PPFIBP2, H3C8, JKAMP, HELZ, ACSS1, PRKCE, MTHFSD, ELK4, TOB2, YWHAG, YPEL1, PES1, PSTPIP2, BNIP2, UTRN, RIMBP2, MAPK6, PPP1R3C, RIPK2, CFAP251, NIPAL2, ZFYVE21, PIK3IP1, DCTN4, SUMO1, RUVBL1, ARPC5, L3MBTL3, LMO4, HS3ST2, MLX, MBNL1, AGGF1, BCL2L13, FMR1, BPGM, PDE9A, MRPS21, AMER2, AK4, RASSF2, STX12, AKAP7, MCM4, TPMT, LASP1, NAV3, COQ3, TEC, LPXN, RPL7L1, CCNF, SEC23B, THYN1, KPNB1, AGTPBP1, ABHD18, MRPL1, IL2RG, PARS2, COMTD1, GLRX5, ATP5PD, BUB1B, SRSF5, POLR2F, BICRAL, WDR81, AP1AR, RASA3, ALDH4A1, ZNF512B, ABCD4, AKR1B10, CLIP4, RNFT1, SOCS3, GPER1, SYCP3, ZC3H6, RNF144A, CTBP2, MAP3K21, VNN1, ZHX2, COTL1, GET1, SELENOS, FADS2, OGFR, GAPDH, STK24, LYN, DYNC1I1, UBASH3A, NFIA, CCR2, PTAFR, GNPTAB, NUP160, SYNJ2BP, HECA, MAPK14, IQCB1, CD44, MMP24, IRF8, SNX6, MSRB3, SPG21, BLTP2, BUD23, RFWD3, PRDX4, MLEC, SLC6A9, RPL32, GATA3, LRBA, WDR27, P2RX4, PLA1A, GRAP2, LDLRAD4, RECQL, HNRNPA1, ALB, CSGALNACT1, GOLGA7, NDUFA5, ART4, CSTF3, TMEM248, PDIA6, ACO2, MYD88, PGAP4, EIF4E2, TCIM, IQGAP1, AARS1, FGF12, RIN3, SLIT1, DRC1, SVIL, FNIP2, RPS19BP1, FAM32A, ANXA7, CYBB, HIPK2, SSR2, GFER, STX17, GNAL, ZSWIM8, PLXNC1, IMPDH2, ARVCF, PARP4, MKKS, LEPROT, MXI1, UBAP1L, MT-ND1, KLHL25, EXOC6B, MICALL2, SLC4A11, CEP85L, TP53INP1, MILR1, TTC32, ATP5MF-PTCD1, ADAM33, ERCC6L, OSTF1, RHOA, TSSC4, ATXN1, ATM, FOXO4, TPRA1, CWC25, BTBD7, POGZ, RAPGEF6, LYAR, OTUD4, ETS2, SYNGR3, SLCO3A1, PLA2G5, MMD, FAM168A, P2RX7, NOL8, LPCAT1, NAA50, SLC1A6, PCYOX1, PIK3R1, CX3CR1, ZEB2, SSBP2, PMP22, TTC7A, PABPC1, SLC4A7, INPP4B, ZNHIT3, HLA-DMA, ZNF512, NNT, KIAA0930, OSTC, FAXDC2, NCAPG, SH3BGRL3, IFT57, B2M, PRC1, PARP12, CNOT4, UBE2V1, SGO1, KNL1, HNRNPR, NCF4, H2AJ, SIRPA, CEP170B, ZER1, TMEM9B, PRXL2A, OSBPL6, DCLRE1A, CAPZA2, CLIC4, FBXL5, APP, DGKH, AK2, SFT2D1, ADAP1, TNKS, SERPINB2, EIF2AK2, CNIH4, IGSF1, GCH1, TRUB2, BRAT1, TXNRD2, SLC9A5, CDA, CFAP52, SPTBN1, SIRAL1, ADGB, SPRTN, FBXO33, TCTN2, CREBRF, PRR11, GLRX2, TSSK6, TIAM1, KCNMA1, MICALL1, MTMR6, TNFRSF11A, BCR, ASF1A, WWP2, PIK3R3, FAN1, RAP1B, MADD, MYO5A, PTPRU, LYG2, ALKBH5, SIL1, EPS15, SPCS1, KIF11, CCNG2, TLR5, GP9, TXK, AIF1L, M6PR, MRPS25, MGAT5, PUS7, CDKN2C, EIF3J, RELCH, GPR137C, XPO6, PMP2, VCL, IL1RN, NFATC2, MAPK12, HTR3A, TREM2, ST3GAL1, VSIR, CCDC126, NCF1, ATPSCKMT, ADAMTSL2, CTNNBL1, RGS1, ZFAND6, EVI2A, SLC9A9, MIPOL1, MDH1, ABCA8, SAP30L, NRP1, RHBDF2, HHEX, CCR7, EPHA1, TBC1D9B, CD3E, CBLL1, SERPINH1, FYN, SLC40A1, FXN, MTMR3, GAB1, ARID4A, ZGRF1, PGS1, SSB, CDH1, RIOX1, PIK3R4, MYCT1, SLC23A3, KDM7A, TOP2A, SMCHD1, LAMTOR3, CAMKK2, CTNNB1, MT-ND5, RPAP2, TMEM167A, KCNJ12, ARPC2, DCAKD, MDK, GAS7, SPRYD7, TIPE1, CCNDBP1, ADNP, PDCD6, SLX4, NUDT14, ZDHHC1, LAS1L, F13A1, CNKSR3, GTF3C1, CEBPG, ARL5A, PLBD2, NT5DC2, NUSAP1, OAZ2, BORCS5, MAP3K8, NUGGC, SMPD4, SLC35D4, MRPS31, NRF1, CHCHD7, BCL2L15, CDC14A, RNF19A, AZI2, CREB3L2, EMB, PRR5L, ODC1, TAMM41, TRAF7, PPA1, NID2, NR4A3, NFKBIA, TDRKH, VPS72, MCOLN3, CTSZ, OTOG, PHB1, DUS1L, ADAR, CAMSAP1, MARCHF8, MTMR2, ZUP1, NCOA1, DPP10, USP48, ITM2A, CIP2A, NCK2, PHACTR3, PCMTD2, FNDC3A, RNF208, NANP, OXT, WDR4, LUC7L2, PID1, CABIN1, GRK6, MGLL, CWC15, CSF2RB, ADGRA3, PPFIBP1, ARF1, PDP2, EVL, HDAC11, RAN, DDX21, LAMA4, HMGCS1, SPOUT1, RNF213, PGRMC2, PDE3B, TTF2, MT-ND3, LECT2, ARMC9, ORC4, ST8SIA4, CST3, FBXL3, CPOX, MBTPS1, GPR65, PLEKHA2, PJA2, KLHL7, SLC25A4, DENND11, GCNT7, MEMO1, ACADSB, CDC23, PLS1, KDM5B, AMN1, HSPB7, CCDC40, DBR1, POGLUT3, REXO2, PSMA7, GPR146, MYOD1, EDF1, GAS2L3, ABCG1, ETV6, PDE7A, GOSR1, C5orf24, UBR3, ITGB2, CDK5RAP1, GRAMD1B, CTDSPL, C19orf12, SLC7A7, ROCK1, CERS3, MRPL3, RRM1, XYLT1, GPR174, COQ9, TSPEAR, NEK6, PDZK1, UROD, PARD3, CHPF2, TRAF6, PTPN22, RAB11FIP4, TEF, DAPP1, CBFB, NAA30, MCTP1, HOXB1, MC1R, SERPINB10, TRIM59, CCDC28A, DIPK1A, FGL2, ITGA4, TNNT3, QTGAL, ERP29, TCEA2, GORASP1, TNIP1, RRAGA, ZNF341, SDR42E1, NDRG1, POLR1B, GLO1, ACOX3, FNDC11, IL22, MAPK8, IQGAP2, CTTNBP2NL, RIOX2, FXR1, BEND3, CALCRL, CFL2, ACKR4, RHPN2, ACSBG2, MUTYH, BSDC1, LEPROTL1, MT-ND2, GPR160, CPT1A, KLHL28, DDHD2, ASCC2, MPHOSPH10, TBXAS1, PSMD1, ATF7IP, GTPBP2, ISLR, DDX5, ZFAT, RAB5C, TPX2, CXCR5, CENPO, COL4A1, SOX30, PKD2L2, PLXND1, ASL, NPM1, SEH1L, SLC6A4, ZNF521, RPL11, B4GALT1, MRAS, FMNL2, HSP90AB1, UBASH3B, IGF1R, PDE4B, HAUS3, BTF3L4, CRHR1, RBM48, MRPL58, NUP205, KCNAB1, PTPRG, HOXA10, RNF220, HTR1F, PSMA2, EME1, NEK2, RAPGEF2, THRAP3, LRIG1, TRPV3, DPM2, FOXI1, NEDD1, CTNNBIP1, ACSBG1, ZDHHC21, EXT1, TARBP1, BRCA2, MRTO4, TJP1, TM2D2, CACNA2D4, HERPUD2, TFEC, TRIM33, ATOSA, ACOT8, E2F8, SAXO6, ANO3, ASTN2, ARGLU1, LGALS3, ELF1, C8orf76, UAP1L1, IL16, SEL1L, GLRX, CCDC93, ENTPD7, SLC16A12, BANP, CD200R1, STING1, ALDH1A2, TNFRSF1B, IRF1, TLR3, TMEM181, PPP4R1, CMTM3, CMTM6, TXNDC17, SAMD9L, CORO2A, DEGS1, INPP5B, EXOG, TXNDC9, RB1CC1, MASTL, ACSL5, GTF2H1, KCNA6, RIN2, NR1H3, AP2M1, AFF2, USP1, TERF1, VAT1, GALC, HSCB, HK1, ABI1, TSPAN32, STOM, PDE7B, PCCB, EPB41L3, AP2B1, CDC45, CNOT7, MT-CYB, MED6, BIN1, BIRC2, UNC80, MCCC2, TMEM168, MTCL2, NUP42, DDRGK1, MYC, CPB1, SPDEF, ANXA2, TLR7, EMC2, PHF10, SCAMP4, CDC42EP1, CASTOR1, ARHGAP15, PIGA, SYNE3, DENND2D, SNX1, ATG4B, SLC13A3, ATP1B1, THEMIS2, IL18RAP, FEN1, NEDD9, UTP6, CUL2, ABCD2, DNAAF4, SKAP2, EMP1, EPM2A, LONP2, ABCB9, PSMG2, ARRDC3, TF, LRSAM1, THAP4, BNIP3, LAMP5, FTH1, VLDLR, ERAP1, DDX10, PSMC5, ARSB, PLXNA1, SS18, C1orf52, RREB1, FN3K, FRG1, SORL1, TOPBP1, SELENBP1, SLC35E3, GOLGA2, LARP7, MYCBPAP, FAM135A, H4C2, FAM149B1, PSTPIP1, LIN28A, TH, BZW2, PCDH10, COG2, ETV7, CHAC1, CLN6, SRSF7, RNF13, SERPINE2, CENPF, TICRR, NUP153, SLC2A6, FBXO7, RAB5A, ARL3, SLC15A2, ZNRF3, ALS2CL, PRPF4, YY1, DOCK10, VTI1A, IFT80, SLC30A10, CCNK, CDK3, CMTR1, F2RL2, TAP2, CLDN20, FRMD4B, HACL1, TOX2, LCP2, PREX1, NDUFA8, SDAD1, TUBD1, WDR44, NR3C1, KLHL42, CD3D, EARS2, MEGF6, KBTBD12, H1-1, BPI, PTPN6, RBM19, MPP4, PHIP, VASH2, BAK1, LIMD2, PACS1, TRNAU1AP, CNST, TOP3A, SLC9A7, IFT172, CEP76, PLPP5, TRPC1, CHTF8, NBN, RPS7, AANAT, CKMT2, ABRACL, HM13, SLA, PWWP2A, CEBPB, NRROS, C1QTNF3, MAPK11, ARPC3, COG6, GRIP1, SMOC1, NUDT5, TFEB, E2F7, SLC16A14, YWHAQ, SAR1B, RTN4IP1, POMGNT2, NOTCH2, SLC36A4, OPN3, DHX58, TFPI, HDAC3, CREBL2, AASDHPPT, RPL37, OARD1, ATRN, RETREG1, H3C1, MOG, BABAM2, TPT1, CXXC5, CHRNA3, HMBOX1, PRKACB, RNF214, KLHL10, FBXO6, SYN3, CD4, INPP5A, NIBAN1, MACROH2A2, NT5C3B, PLIN1, TKFC, KAT2B, RANBP10, RTTN, HECTD4, ARHGDIB, WDFY3, TXNL4A, ESYT2, APAF1, NEDD4, SCYL2, EXOC3L4, OLFML1, CD38, EDEM1, KLHL3, CHST2, PBK, HBP1, GDPD5, LANCL1, PXK, RWDD2B, RARS1, RPL3L, IFITM5, HARS1, COA8, SPINT1, NME5, EIF1B, CLCN5, IKBIP, RAB3GAP1, IGF2BP3, FBXO40, PTP4A3, PLEKHA5, YWHAE, CARD11, ITGAV, MGST2, TMEM69, CAP1, PDIA3, TEKT1, CHD4, CYP2D6, SLC6A6, RGS18, LRRK1, REEP5, FLNB, SRI, HADH, RNASET2, CDCP1, PGRMC1, MGST1, SEMA5B, NDE1, CD81, CD28, WIPF1, KLHL21, ADRA2C, ACTR2, CYP4V2, NT5M, LTA4H, NUAK1, CCND1, CEP170, MEP1A, TRAT1, RFX7, CDC73, DROSHA, SAMHD1, CEP55, CCNT2, RNFT2, EFHD1, PCNX4, GLIPR1, SLC25A38, NUP188, ABTB3, E2F4, VASN, PSD3, COP1, ERCC5, POLDIP3, ASPNAT, ADPRH, DOCK2, TRAPPC2L, TMEM204, CSGALNACT2, HACD4, RBM43, HIVEP2, KBTBD8, LY86, PLBD1, TSPAN8, CHN2, SCPEP1, KDM4A, PTPMT1, PEX3, MTPAP, FAM8A1, BUB1, STAT5B, ACSL4, NUDT7, HS3ST3B1, TP53RK, SLC75A1, PPP4R3A, RAP1GAP2, ERI1, TRIP11, RPTOR, ITGA2, BTG1, INF2, SDF2, FGD3, DDX27, NVL, UBTD2, GTPBP4, GCC2, TMEM50A, PTGES2, DENND6B, HOOK3, ALDH2, WSB1, AKAP13, LMO2, OLA1, EBF2, KHDC4, TESK2, SMC3, STRN3, TATDN1, CNBP, ITGB1BP2, CALHM3, FASTKD4, TAGAP, SLC8B1, FADS1, CSE1L, ZC3HAV1, NKRF, CIT, ZDHHC4, SFRP5, GRID1, ABCG2, PAPOLA, LNPEP, METTL5, DDX6, DCK, PLA2G7, POLL, RAB18, TRAF2, INTU, ITPRIP, AURKA, KCNAB2, PIGP, P2RY13, FRMPD3, GPRC5A, ATP2B4, MRPS17, CYP3A4, PLAU, ZDHHC15, NOM1, CDK1, KLHL8, JPH1, ADAD1, AFP, SULT6B1, LRRC7, RASGRP1, MAB21L3, TXNDC16, NLRC5, NEFL, C1orf159, FLT3, LRP3, PLTP, SREBF2, KMT5B, KIF18A, ATG4C, CREG1, TMEM229B, ASTN1, IL13RA1, CLDN12, ATL1, MAPKAPK3, TMEM169, EIF3B, NSD1, WFIKKN2, FARS2, UBE2T, PLEK, SCFD2, TMEM37, NOTUM, DBI, FHDC1, SDCBP, MRPS23, RFC1, PARVB, TRANK1, PTPRC, TUBB2B, VMP1, GPBP1, CTSC, PLK1, WDR77, TENT5A, DDX60, COA7, SLC7A6, MYO19, WBP1L, LTO1, MRGBP, ST6GALNAC3, INCENP, ARHGAP25, BMS1, IGF2BP1, ACOD1, EXOSC10, FZD6, PLEKHO2, SGK1, SCCPDH, FN1, MRTFA, PWP1, EIF2B1, RSAD2, POLR3B, FADD, EPDR1, MDH2, TACC3, HLA-DPB1, HYLS1, CHD1L, IL31RA, ADK, PRPF40A, MAN1C1, SOCS1, RHOJ, CRIM1, PRCP, ALAS1, ASNS, TWSG1, LARP1, SURF4, EIF4G1, TMEM222, KATNBL1, DPP4, SLC25A15, ZSWIM5, TMC2, CNOT2, ADCY7, KDM5A, TBC1D5, SIN3B, CACNA1B, PLA2G4A, C1orf116, KLHL17, REPS2, MAPKAP1, CIB3, SERPINB6, OPTN, FRY, IL1RAP, LRRC40, PDLIM5, SRBD1, ANKRD55, NHEJ1, NDC1, UCKL1, CAMK1D, ABCA12, TCF7L2, AP4B1, CEP63, PDS5B, SF3B1, HOPX, BCL11B, TLE3, WNT6, ATP2B1, TNFRSF21, TST, CHST15, CHSY1, UNC45A, SCNN1A, SH3KBP1, TRIM8, CHRND, MORN3, CD47, SPC25, SPATS2L, CWC22, BLTP1, S1PR1, ZNRF2, ADA, ADAM19, ACKR3, SNAP23, WNT5B, TUBGCP3, PIK3R5, ANXA1, MX2, BCL2A1, SLC18A2, RMP64, KLC1, ZDHHC7, CPSF2, PIM3, TMOD1, CBL, SLC39A11, ADCY3, MIMS1, TRRAP, HECTD3, IRS1, CHUK, IMPG2, GCNT4, RPS3, CPNE2, ITPKB, KCNK1, LFNG, VTI1B, ENSA, TTK, TMEM119, TTYH3, ABHD17B, TLR2, ACER3, ZNF503, SLC35D1, VIL1, BNIP3L, ERO1A, NUDCD2, YWHAB, PTPRF, UNC13C, NAT1, YPEL5, ACSL6, ACYP1, MSL2, ITGB3, GOLGA3, SPI1, GDA, ACTN1, CIAPIN1, PRKCD, METTL25B, SSR3, ANO6, CLSTN1, ACR, RSL1D1, YTHDF2, TMED8, ASXL1, NOAZFP, CHID1, RINT1, METRNL, RPAP3, EIF5B, PGM1, LRRC4C, FUT7, ABCC8, ATP7B, GGH, XK, TANC1, GPR87, DGKE, ANKRD13A, GDF7, MTMR12, KATNB1, PDZD2, IRAG2, C4BPA, CCN1, MT-CO1, MYH10, PITHD1, C2CD2, APPL2, RFC4, FBXO48, USP31, KIDINS220, MANBA, ZC3H12A, YIPF1, PARP9, H4C1, UVRAG, INPP5E, BST1, STAB1, ATAD5, RABL3, EIF4E3, PFKFB4, SLC6A14, IFI35, ITPRID2, UBE2V2, UST, RPS6KA5, PXYLP1, NME2, LCP1, TMBIM4, HERPUD1, PPP6R2, LRRC39, HES5, GOT2, DDX11, TBC1D14, PCF11, USP4, TRUB1, MAPK8IP3, TES, HERC3, TBC1D8B, NSD3, MINDY3, H3C13, NMT1, TPI1, TOLLIP, MFSD8, INSYN2A, MAP2K4, NRBF2, P2RY8, SHPRH, DERL1, SERPINF2, GK5, GALNT7, CPD, CYFIP2, C3AR1, SLC22A15, LPAR5, ODF2, ENO1, RBM15, KLHDC8B, NOA1, MPP1, CNN3, ZDHHC20, GALNT5, DDX24, PAK2, LPCAT2, SET, BPNT1, HELZ2, CEBPZ, OGDHL, ZRANB1, JUN, RNF185, TUBGCP4, IL6ST, GMFB, SELP, UBE2B, ST6GAL1, STK4, PRKCB, PLCG2, NUDC, XDH, ZNFX1, RP2, BCOR, LPL, TIPIN, AVPR1B, ITSN1, ARID5B, LRRC47, USP22, NPL, RAB32, BCO1, TIMM23, C4orf33, GNG10, PUDP, PPP4R2, ING1, ALDH6A1, SUZ12, PTPN1, RNF19B, KIAA1191, UFL1, FBXO32, TRMT11, C6orf120, PTPRA, VPS11, CLU, SNRPA1, SPECC1, DNAJC1, OSTM1, FSBP, ARHGAP1, AOAH, DNAH9, TSC1, FOXRED2, BCAP29, CHMP2B, C1QTNF6, MTFMT, SRSF6, KIF4A, SEPTIN11, TRERF1, BBOX1, CCND2, ZBTB46, ARHGAP12, SUCNR1, ENC1, NAMPT
